Paper: PMC11413784 (part 2 of 2)
Gene lists read by software from the paper's tables and supplementary files (Rummagene). Names were converted to human gene symbols, whatever the organism studied; row order is not kept.

Column: thnov14p5698s2.xlsx-Table_S10-Unnamed_2
Genes (1630): ZNF497 ZNF785 DMRT3 DRGX HOXB5 ID2 HSF4 CNBP NR1I2 ZNF614 ZNF264 SOX4 GSC2 ZNF443 ZNF641 PHOX2A ZNF677 ZNF391 CAMTA1 USF2 CDC5L SOHLH1 ELF2 PRDM9 ZNF541 HNF1B E2F6 NFRKB ZSCAN21 ZMIZ1 ZNF852 FOSB ZNF260 GPBP1L1 ZNF418 HSFX3 LHX6 RFX8 EPAS1 TBX21 ZNF76 TFCP2 BATF3 SP110 ZNF385B ZNF780A USF3 ADNP ARID5B ZNF587B HOXC13 ZNF461 ZNF200 ZNF367 GBX1 SOX5 ELK1 TAL2 HOXC5 ZNF430 ALX3 ZNF681 ETV4 ATF6 ZBTB7B ZBTB21 SAMD11 SMAD7 NKX2-4 ZFP69 EBF3 LRRFIP1 MESP1 GABPB1 ZNF813 PRDM4 ATF7 SETDB1 ZNF320 ZKSCAN5 SOX1 ZNF229 HOXA11 ZNF737 MEIS1 HOXB3 HOXA10 ZNF341 TSC22D2 MIER1 TFDP3 HSFX2 HNF1A CDX4 NR4A1 HMG20B NEUROG1 LBX2 SPZ1 GLI2 ZNF174 E4F1 TBX2 TTF1 BCLAF1 ZNF416 OVOL1 ZNF45 PAX9 ZNF75A HMGB1 HESX1 EGR4 POU3F1 ZKSCAN3 ZNF35 FERD3L IRF5 NPAS4 ZBTB39 NEUROD2 TCF3 ZNF91 ZNF710 SREBF2 CARHSP1 ZFHX3 SALL3 GATA4 MYOG ZNF7 ZNF337 HMGXB3 ZNF787 RAG1 POU4F2 ZNF892 POU5F2 FOXI3 ZNF496 STAT2 ZNF576 TSHZ1 GSC ZBTB37 ZNF684 NPAS2 ZNF879 ZBTB17 HOXC10 BARHL1 HAND1 HMGB3 NR2C1 ATF7-NPFF TADA2B LEF1 NEUROG3 ZNF155 ZNF558 ZSCAN18 ZBTB8B HES6 ZNF33A PEG3 TFAP2C ZNF333 ZNF675 ZNF34 MAFK NOBOX ZNF16 PROX2 ZNF585A ATF6B PAX5 ZNF709 ASCL5 TSHZ3 HOXA9 ZNF226 FOXD4L6 SIX3 ZSCAN5B PRDM8 SON CTCFL ZFP37 THAP12 ZBTB44 PLSCR1 ZBTB3 ZBTB42 MYNN THRA ZIM3 ZNF32 PMS1 ZNF273 MECOM GLI3 FOXD3 TBX1 PPARG ZIC4 ZNF526 ZNF431 MAZ LHX8 TRERF1 HSF2 ZNF662 ZNF696 ZNF547 ZNF14 ZNF445 ZNF425 SRF FOXA2 ZNF816 ZNF578 NR0B2 YEATS4 NFATC2 NR2F2 CARF VEZF1 ZNF534 DACH2 ASCL3 TBR1 HOXD1 REL ZNF165 IRF2 ZNF280D ZNF280C HOXB13 ZNF467 MLX ZNF319 ATMIN ZBED3 TBX22 FOXG1 NANOGNB PTF1A ZNF142 OLIG1 IRF1 ZNF212 ZNF215 ZNF557 ZNF841 TFEC SPI1 GSX2 ZNF678 TLX2 ID4 ZNF627 ZNF236 PURA GFI1B MAFB PRDM5 BHLHE22 RFX3 MYCN GZF1 RFX6 ZNF69 NHLH1 ZNF580 HIF1A BHLHA9 REST ZNF555 GATA2 FOXR2 NR3C1 NKX3-2 NFAT5 GCM1 YBX3 ZNF747 TMF1 KLF8 SATB2 HOXB7 ZNF569 ZNF608 NANOGP8 GLIS1 EOMES PGR NR1H3 ZIM2 ZNF25 SOX8 PITX2 FOXS1 TADA2A CSDE1 MIS18BP1 ARX FOXD4L1 ZNF559 ZNF525 HOXD13 ZNF343 EMX2 HOPX ZXDB FOSL2 ZNF736 OTX2 ZNF503 HAND2 GRHL2 E2F4 ZNF24 ZNF814 SOX3 FEZF2 SCX ZNF671 ZNF383 MXI1 ZNF442 POU2F3 KLF13 DUXB DUXA ZFP91 HOXD4 SMAD6 NEUROG2 ZNF98 MGA BCL11B ZNF844 OTX1 AKNA AHRR LYL1 TOX WIZ ZNF30 ZBTB35 NR2E3 PHB1 BNC1 ZSCAN2 FOXL3 HOXD9 ZNF317 ZNF853 OSR1 IRF4 DMBX1 ZSCAN16 CREB3L3 SOX10 EBF4 ZNF287 ZNF543 RELA MEF2A ZNF43 ZNF772 ATF3 GABPA HBP1 HEYL ZNF692 ZKSCAN8 NR5A2 KLF15 ZNF808 ZNF473 ZNF799 MLLT10 ZNF529 ZNF516 GTF3A ZNF133 ZNF711 ONECUT2 LOC728743 ZBTB49 ZNF429 HES7 HSFY2 ZNF805 ZBED1 RCOR2 PAX4 MTA3 ZKSCAN1 ZNF219 JAZF1 JUNB ATF2 ZSCAN10 ZNF462 NR0B1 VAX2 LCOR ZNF676 GATA5 FOXO4 ZNF335 ZNF610 AFF4 ZBTB14 FOXD4L3 ZEB1 ZNF718 NR4A3 NR4A2 ZBTB48 ZNF672 ZNF583 BAZ2B MESP2 MBD1 ZNF683 MEF2D KLF12 ZNF707 NR3C2 ZNF138 ZNF540 LITAFD IRF3 ZNF827 ZFP42 HOXA13 TCF19 GCM2 TCF23 ZNF300 KLF6 ZFP1 YBX1 RFX5 MXD1 IKZF5 TFB1M ZFP69B ESRRA MAFA ZNF706 TCF24 ANHX FOXF1 ZNF552 NKX2-2 SSRP1 ZNF865 MNX1 ZNF302 ATOH8 ZNF546 SCRT2 ZBTB16 ZNF784 GMEB1 KLF16 ZNF233 HOXC9 PITX1 ZNF382 ZNF221 ZNF571 NHLH2 ZNF510 ZNF85 ZNF485 ZNF266 ZFP92 ZNF708 INSM1 PAX8 ZNF717 ISL1 GLIS2 FOXJ3 TCF15 CUX2 ZNF281 HMBOX1 ZFP41 PROP1 SIM1 PIAS3 ZNF189 HOXD3 HMGXB4 TBXT OVOL2 FOXH1 ZNF585B ALX1 ZNF334 RCOR1 AHR TAX1BP1 HOXA7 FIGLA TET2 TBX10 NKRF ZNF407 BCL11A NKX2-1 SOHLH2 ZNF749 NCOR1 SIX5 NEUROD1 HSFY1 ZNF256 BCL6B TGIF2LY YY1 DBX1 MYSM1 FOXF2 PRDM11 HOXA5 NR2F6 ARID4B ZNF763 FOXP3 ZBTB4 TCF25 FOXN1 ZFP3 MBD3 ZGPAT RREB1 ZNF257 BCL6 SMARCC1 MBD4 MKX NKX6-1 CIC BLZF1 ZNF674 REPIN1 HLF TEF FOXN4 ZBTB18 PROX1 DNAJC1 ZNF605 UBTF FLI1 POU3F4 MTA2 LHX3 ZSCAN1 SOX9 HES1 ZNF512 POU5F1 ZNF544 ZSCAN29 NFATC3 ZNF654 TSC22D4 ZNF184 ZBTB11 KLF18 FAM170A TFCP2L1 ZNF354B THAP7 ZNF160 PRDM16 CREBL2 HOXA2 ETV7 IRX1 ZNF592 ZNF595 BHLHE41 SPDEF MAX ZNF517 ZNF682 STAT1 ZNF148 ZNF92 PBX1 SP9 LMX1A TBX4 E2F7 ZNF197 IRX2 NKX1-2 ETV6 VSX1 ID3 HIF3A ZNF487 FOXA3 FOXQ1 ZNF721 ZNF423 PRDM12 NR2C2 MEOX2 NFYB SNAI2 FOXL2 ZNF263 ZBTB41 ZNF658 ZNF679 MYF6 DLX1 ZBTB46 SATB1 SOX14 NR5A1 KLF2 MECP2 DMRTB1 ZSCAN31 ZNF507 ZNF845 EVX2 POU3F3 ZNF282 ZNF483 GTF2I ZNF490 TULP3 NR1I3 ZNF530 MXD4 ZNF491 NKX2-5 ZNF564 DMTF1 ZBTB43 FEV HLX HNF4G ZBED6 ZNF500 ZNF837 STAT5B KLF10 ZNF622 ZNF396 ZZZ3 ELK4 ZNF606 NKX2-3 NKX2-8 ZBTB26 PHOX2B SOX18 ZNF397 RORA ZNF136 GON4L POU2F2 IRF7 PRDM14 OLIG3 ZNF621 CREB3 CREM ZNF655 SOX13 NKX2-6 RELB ZNF79 IKZF3 RFX2 ZSCAN26 CRX ZNF667 DLX4 ESRRB THAP9 ZNF230 EHF CUX1 EGR3 TFAP2B YBX2 ZNF480 ZIC5 ZKSCAN4 KIAA1549 TP53 MYEF2 ZNF202 ZNF738 HMX1 NFE2 RXRB ASCL2 PBRM1 NFKB1 ZNF225 CIZ1 HHEX MYC NCOA1 ZEB2 SRY PAX7 PURB ZNF311 GLMP SMAD3 VAX1 MIER3 TFDP2 ZSCAN25 ZNF793 KLF17 ZNF134 SPIB ZBTB45 MYBL2 ETV2 HES2 HES5 TP73 ZNF586 ZNF624 ZNF704 ESRRG TEAD2 SP1 ZNF689 ZNF705G TFE3 ELF4 LYAR TCF7 CREB3L1 BMAL1 UBTFL1 CTCF SHOX2 CC2D1A CCDC169-SOHLH2 SCRT1 GPBP1 PAX2 ZBTB47 ZNF329 ZNF74 ZNF724 CEBPD IRF9 ERG RBPJ HOXB9 MYB HMX3 FOSL1 BHLHE23 TULP1 FOXM1 ZNF783 ZNF444 CAPN15 NCOR2 ZNF600 CEBPZ TGIF2 TERF1 MLXIPL MYCL ZNF394 STAT4 ARID3A ZNF584 TBX3 TSC22D1 SNAI1 PREB ZNF688 ZHX3 FOXR1 ZNF208 ZNF573 FOXD1 LHX1 BMAL2 PKNOX1 ZNF224 FOXD4L5 ZNF439 LIN28B NKX3-1 ZBTB32 E2F1 LITAF ATOH1 SPIC HOXB4 ZNF420 SMARCAL1 TBX6 PPARD RBCK1 ZNF446 SOX2 ZNF180 HOXC6 ZFP14 ZBTB22 ZNF791 SMAD1 FOXI2 ZNF83 FOXP2 THAP10 ZNF285 RUNX3 ZNF75D ZNF268 PBX3 LHX9 TFAP4 POU4F1 ASCL4 TPRX1 RFX7 RFX4 HOXA3 ZHX1 ZNF565 ZNF468 ZSCAN12 ZNF28 ESR2 ZNF316 DBX2 FOXK1 RUNX1 HSFX4 CSRNP2 NFATC4 ZNF304 ZNF550 NFIA ZNF649 KMT2C GABPB2 MAFG MSGN1 EMX1 NFE2L1 ZNF777 ZNF575 ZNF695 TFAP2E KLF3 NOTO OSR2 DMRTA2 ZNF471 GATAD2B ZNF502 TCF4 NPAS1 ZNF521 ZSCAN5A FOXO1 ZNF782 UBP1 HOXA1 SOX7 HMGB4 ZNF479 ZNF322 ZNF506 HOXB8 PRDM13 MBD2 NR1H2 CDIP1 ZNF470 HOXD8 ZNF132 ZFPM1 MLXIP DLX5 ZNF563 RHOXF1 IKZF4 USF1 PIAS1 GFI1 ZNF222 ZNF404 NRF1 ZNF143 PBX2 ZNF276 ZNF639 ZNF248 CASZ1 ZIC2 ZNF766 ZNF66 ZNF8 HOXB6 BHLHE40 ZNF532 ZNF566 ZNF280A RORC TAL1 ZNF146 HIC2 CBFB ZNF205 ARID2 SP100 ARID4A ONECUT3 SIX4 ARID1B TCF7L1 ATF1 AEBP2 NKX6-3 ZBTB7C HMX2 OTP ZNF780B SMARCC2 TULP2 ZIK1 ZNF492 LHX5 MAF ZNF112 ZNF765 ZNF384 ZNF723 ISX ZNF680 HOXC8 HOXC12 ZFP64 TERB1 ZBTB7A ZFP57 RAX ZNF251 ZNF761 ZNF232 ISL2 NKX1-1 HEY2 LIN28A PBX4 DDIT3 PRRX2 SHOX SP140L STAT3 ZNF623 ZNF441 KLF14 ZNF776 ZNF324B TEAD1 ZNF572 ZNF878 ZNF850 SETBP1 FOXJ1 ELF1 ZNF551 ZNF554 ZNF829 LOC122539214 JARID2 ZNF71 ZNF648 ZNF10 ELK3 KLF7 MEF2C HOXD11 HOXB1 PKNOX2 TFDP1 NFYA ZNF19 SNAI3 UNCX SALL1 FOXO3 ZSCAN30 GATA1 ZNF764 FOXN2 ZNF23 SP5 CSRNP3 HEY1 TULP4 FOS RBAK ZFP28 ZBTB6 ZNF616 IRX3 EVX1 VENTX ZNF292 SMAD2 MEIOSIN ZNF713 ZNF581 ZNF611 ZBTB2 SOX30 ZNF626 ZNF549 MEIS2 FOXJ2 HSF5 ZFP62 ZNF296 CREBRF LHX4 ZKSCAN7 MYOD1 ZNF567 ETV1 ZNF124 DMRTC1B GATA3 ZNF888 BATF2 ZNF699 HOXD12 ZBTB24 ZNF227 E2F2 HES3 SOX21 ZNF33B ZNF18 ZNF860 SALL2 ZNF217 ZNF618 ZNF324 ZNF511 RHOXF2 THAP6 SP7 ZNF277 ALX4 ZNF512B ZNF579 FOXL1 POU5F1B HOXA4 RAX2 BNC2 DMRTC1 PITX3 ZNF746 BARX2 ZNF528 BHLHA15 EGR2 ZNF17 ZNF619 ZNF398 PHTF1 GMEB2 ZNF267 ETV5 ZBTB38 ZNF513 ZNF620 ZBTB10 ZNF669 IRX5 ZNF318 ZNF778 GCFC2 ZBTB20 MYRFL IKZF1 ZNF26 HDX DLX3 SIX2 ZXDA MEOX1 SEBOX MIXL1 ZBTB40 ZNF2 NFIX IRX6 CEBPA MYT1L ZNF561 SFPQ FOXE1 PLAGL1 ZFX TRPS1 RERE ZNF486 ZNF414 WT1 NFILZ ZNF484 MIDEAS CREBZF ZNF691 ARID5A MSX2 RLF RCOR3 CDX1 ZNF613 FOXC2 AR STAT5A ZNF286A ZNF668 PAX6 ZNF570 FOXB2 TBX18 ZSCAN4 ZNF77 NME2 ZNF519 ZNF438 DLX2 ZNF660 TUB ZNF562 HMGA1 ZNF419 ATF5 RBPJL JUN ZNF729 TBX5 OLIG2 CDX2 ZNF705B PLEK CEBPB ARID3C ZNF701 PAXBP1 TFEB SNAPC4 FOXC1 ZNF697 HOXD10 ZFTA WDHD1 CREB3L2 ZNF609 GSX1 NFXL1 ZNF440 BATF KHSRP ANKRD30A TLX1 ZNF154 ZNF254 PARP12 ZNF836 SMAD4 ZNF536 FIZ1 BSX ZSCAN9 MTF1 ZNF101 ZNF99 GLI4 ID1 PATZ1 ELF3 FOXD4L4 IKZF2 NFX1 ZNF44 PDX1 MSC MNT ZNF284 ZNF700 ZNF48 SALL4 MYBL1 LBX1 XPA ZIC3 PRDM10 ZNF524 FOXK2 ZNF37A ZNF891 GBX2 ZNF630 PRDM6 ZNF354C ZNF629 NEUROD6 ZFPM2 SIX1 ZNF140 AFF3 ZNF501 HSF1 NFIC ARID3B CEBPE ZNF774 ZNF821 MXD3 ZNF705D GRHL1 CPHXL2 FOXO3B ZNF275 GATAD1 MZF1 ZNF594 GRHL3 ZNF599 ZNF514 STAT6 HIVEP2 ZNF670 ZNF433 FOXD4 AFF2 ZNF875 ZNF732 HMGA2 ZNF786 ZNF493 ZNF214 TCF7L2 ZNF800 DPRX ZNF726 HMG20A ZNF358 ZSCAN20 DLX6 ZNF410 ZNF687 DEAF1 THAP11 ZNF773 ZNF607 YY2 ZNF665 CSRNP1 RARB LEUTX TOX2 ZNF653 ZNF792 ZNF735 PAX1 ELF5 ZBTB25 ZNF597 ZNF20 FOXP1 ZNF395 NFKB2 ZNF488 THAP2 ZNF574 GTF2IRD2B ZNF469 PRRX1 ZNF880 ZNF646 MYF5 ZFP30 ADNP2 ZNF250 ZNF560 TLX3 TEAD4 POU3F2 ZNF135 NANOG HOXC11 ETS1 ZNF80 XBP1 THAP1 ST18 ZNF714 L3MBTL4 ERFL ZNF235 ZNF789 NR2F1 ZNF182 ZBTB12 BARX1 ZNF354A ZNF22 ZNF331 ZNF181 ZNF177 ZNF846 POU1F1 TWIST1 ZNF121 TFAM ETV3 ZNF326 ZFAT PPARA ZNF587 TEAD3 JDP2 HIVEP1 NPAS3 RORB L3MBTL1 DMRTA1 TBX20 ZBTB1 ZNF207 POU6F2 ZSCAN23 DBP POU6F1 ZSCAN5C NR1D1 ZBED4 BBX AIRE SOX6 AFF1 PRDM15 PLAG1 DMRT1 ZHX2 THAP5 TCF12 NRL SETDB2 RFXANK ZNF790 TWIST2 FOXD2 ARNT TCF21 EN2 HOXC4 FEZF1 ZNF366 ZNF107 ZNF213 ZNF722 KLF5 ETS2 NFIB SIM2 THAP3 ZNF556 ZNF770 SOX17 HIVEP3 MAFF SOX11 CEBPG ZNF436 TBX15 ZNF57 MEIS3 ZNF432 ZNF211 ZNF239 ZNF615 ATF4 ZBTB8A ZNF768 ZNF727 ZFY E2F8 ZNF582 ZNF426 MITF THAP8 ZNF835 ZNFX1 VDR MTA1 RARG INSM2 ZNF625 ZNF385A ZXDC ZNF652 GATA6 ZNF449 ZNF408 SMARCE1 MSX1 ZNF740 PRDM1 IRF8 ZMIZ2 MYT1 MAEL ZNF234 RXRA ESR1 HNF4A MYRF RHOXF2B HSFX1 ZNF81 BAZ2A ATOH7 DACH1 NFIL3 NR6A1 ZNF831 ZNF195 KLF11 NFE2L2 ZBED2 FOXB1 ZNF559-ZNF177 ZNF705A NR1H4 HINFP ZNF347 ZNF527 CREB1 RFX1 ZNF223 LMX1B BACH1 GTF2IRD2 ASCL1 TOX3 SUB1 NR1D2 ZGLP1 ZNF775 EN1 ZNF596 ZNF730 SMAD5 SMAD9 CREB5 ZNF350 EBF2 ARGFX GATAD2A EGR1 ZSCAN22 ZIC1 PRDM2 ZNF169 CPHXL LRRFIP2 ZNF70 PIAS4 SREBF1 ZFP82 ZNF577 BARHL2 HMGB2 TBX19 SOX15 ARID1A RUNX2 ESX1 SP4 FOXN3 CAMTA2 TGIF1 ZNF12 OVOL3 TGIF2LX IRF6 TFAP2D VSX2 ZSCAN32 ZNF415 SP8 ZNF93 ZNF548 ZNF253 GTF2IRD1 LCORL FOXO6 DNAJC2 ZNF90 ZNF141 ZFP36L1 ZNF628 TERF2 HOXA6 NR2E1 LTF ZNF728 CREB3L4 E2F3 TCFL5 ZNF460 THYN1 KLF1 KLF4 ZNF716 ZNF280B TSC22D3 PIAS2 ZNF454 ZNF41 ETV3L ZFP90 RARA ONECUT1 DUX4 SP2 SOX12 ZNF157 MAF1 ZNF345 EBF1 THAP4 SIX6 JUND PAX3 PLAGL2 SP6 HELT POU2F1 GLIS3 GLI1 NSD2 ZNF3 NKX6-2 ZBTB5 L3MBTL3 NFATC1 FOXP4 TOX4 FOXE3 ZNF750 CLOCK AHCTF1 LHX2 NFE2L3 HES4 POU4F3 ZNF771 E2F5 RXRG IRX4 ZNF823 ARNT2 ZNF417 ZNF100 CSDC2 HOXB2 ZNF283 TFAP2A FOXI1 CPEB1 ZBTB34 SP140 HIC1 BACH2 ZNF114 ZFHX2 ZKSCAN2 ZNF362 DMRTC2 ZNF175 TP63 ZBTB33 NEUROD4 ZNF274 SLC2A4RG SP3 ZNF568 ERF PURG FOXA1 ZNF589 THRB DMRT2 KRABD5 ZNF664 KLF9 ZFP2 NFYC ZFHX4 ZNF84

Column: thnov14p5698s2.xlsx-Table_S12-Table_S12_RBPs_banding_to_circCMTM3_predicted_by_RBP_suite
Genes (29): METTL3 EWSR1 FUS WTAP FXR1 AGO1 DGCR8 LIN28B IGF2BP1 IGF2BP2 EIF4A3 PTBP1 TNRC6A FXR2 ALKBH5 QKI HNRNPD IGF2BP3 AGO3 CAPRIN1 MOV10 RBFOX2 TIAL1 FMR1 ZC3H7B AGO2 SRSF1 ELAVL1 LIN28A
